Paper: PMC6941045
Source: Rummagene, which extracts columns of genes from supplementary tables. Genes are given as human symbols even where the study used another organism, and not in the table's order.

Column: ijms-20-06140.nxml--Growth_Factor_Molecule
Genes (5): ANGPT1, ANGPT2, CXCL12, KITLG, VEGFA
